Paper: PMC11623926
Gene lists read by software from the paper's tables and supplementary files (Rummagene). Names were converted to human gene symbols, whatever the organism studied; row order is not kept.

Column: elife-96951-supp1.xlsx-supplementary_file_1c-Unnamed_8
Genes (51): ROS1 TMED1 JAK1 KDM6A GATA2 KMT2D RRAS STAT3 IRF4 KDM5C PRPF8 PRPF40B EGFR NOTCH1 MYCN KMT2A MPL EPHA3 RICTOR DICER1 SETD2 BCORL1 SETDB1 PDS5B BCL2 ATM IDH2 SF1 ARID1A CHEK2 KMT2C ARID2 ASXL1 CDKN1B ZFHX3 GATA3 SOS1 MGA ATRX PPM1D GUCY1A2 IKZF3 BRCC3 FAT1 TET2 DNM2 JAK2 MRTFA CREBBP ETV6 DNMT3A

Column: elife-96951-supp1.xlsx-supplementary_file_1d-Unnamed_7
Genes (25): EGFR ATM DIDO1 PPM1D ASXL1 RAD50 KMT2C CUX1 CHEK2 AR FAT1 LZTR1 KDM6A CTNNB1 IDH1 ALK TET2 CBL DNMT3B NOTCH3 CDKN1B DNMT3A KMT2D ZFHX3 TP53

Column: elife-96951-supp1.xlsx-supplementary_file_1e-Supplementary_file_1e_Identified_DEGs_from_annotated_clusters_of_scRNA-seq
Genes (1130): HSPA8 CXCR4 IRF8 FCN1 GRN CLIC1 SMIM3 CDK14 CRELD2 TBC1D4 HLA-E ARL6IP1 CUX1 LMNB1 CCNDBP1 GNG2 TESC RNF130 CD72 CCM2 CD9 ANKRD44 CYRIA VAV3 RPA3 PLXDC2 RAD23A SSR4 SMCHD1 MPEG1 SLFN5 VCL NCR1 NAMPT WIPF1 CDC25B NASP RUFY1 MT-ND5 PSMB9 F13A1 LGALS3 EBPL UBE2E1 ERN1 NUCB2 CSF1R FCHSD2 RPS20 FCGR3A CYBB DENND4A RNF19A PRKCH BACH2 ERLEC1 MT-CYB FCER2 SH2D2A CHST12 HLA-B TAF1D GABARAPL2 CLEC12A GLUL GSTK1 RUNX3 DUT ALAS2 STXBP2 PCED1B CD2 NOSIP IL18 TBXAS1 ATXN1 SSBP2 MCM5 FHIT RERE TIGIT NHERF1 HLA-DQB1 PSME2 NPC2 EVL ARHGAP18 RPLP0 NCOA4 RPS19 HINT1 HAGH TRAPPC5 HNRNPF PFN1 SPCS3 TLE5 CD27 PARP8 CST3 TAF15 RUNX1 CD83 ZBTB38 HLA-DRA RPS15 FTH1 SIT1 PTGS1 DERL1 CA1 ITGA4 SAMHD1 SYNGR2 EEF2 TCIRG1 CD5 ANK3 RCAN3 RPS3 TENT5C CLDND1 SPINT2 DNAJB6 PSMB8 CTSC NFATC2 CPPED1 DDX39A FTL CENPK SLC25A5 ZNF706 IL4R MYH9 CD69 SWAP70 MYL9 UTRN DDAH2 RPS24 REEP5 H3-3A DAD1 RPS12 PPIA VIM BCL2A1 EGFL7 HMGB2 RPS18 TUBA1B ITK EIF4A1 ZNF683 LAT NRIP1 MT-CO1 DEK RIPOR2 TBC1D10C OLA1 LYN ARPC3 BLVRB STK39 CD14 CD59 IGSF6 LRBA ATP5MC2 CEBPD ADAM28 TSPAN3 COX7A2 XBP1 GNG5 S100A8 RANBP1 IL18RAP YWHAH SARAF RPL23A SPI1 STRADB CAVIN2 ZNF428 LBH NOP58 BCL11B LBR SRSF4 RNF214 PSMB2 ADIPOR1 PDE3B TCF7L2 CDA ZAP70 GZMM NFIX LYAR FECH TRAM1 DERL3 LILRB2 BPGM MAX LST1 ICOS NIBAN1 FEN1 DBI LDHA B4GALT3 YWHAB CARHSP1 RHOB ARHGDIB IDH2 PLEKHF1 S100A6 EIF3G RRM1 MT-CO2 RASSF1 TYMP ZFP36L2 CENPX RPS27A HBA2 ATP2B4 KLRD1 RPL41 RNASEH2B SSR3 S100A9 PAX5 RGS1 S1PR4 IFI16 RNF213 AQP3 RBM47 BTG1 LRMDA IL2RA MFSD1 POU2AF1 PLAGL1 TUBB2A MIF PRKCQ TRAT1 PCLAF CD3D FCRLA FCER1G BCAS3 FANCI TMED10 MAP2K3 SHMT2 TNFSF13B GSTP1 SLC40A1 NPRL3 BIN1 C1orf162 RPL22 TFDP2 PLAC8 HSP90B1 CBLB HSD17B11 ATP8B4 CD8A HLA-DMA EIF3K SELPLG UQCRH TNIK TXNIP ARMH1 MT-ND2 CD68 NCOA1 CD99 CST7 SLC39A3 AKAP19 PSMF1 SDF2L1 CD6 RPL14 TXK IP6K2 EIF1AY STOM SYPL1 LSM2 UCP2 KIF22 NPM1 H3-3B PTPRE RPS11 MCM7 STMN1 H2BC11 GPBAR1 FYB1 LGALS1 SMC3 PF4V1 TSHZ2 HMGB1 SAT1 AHSP ITM2C LIME1 AMD1 CALR KLRC1 MMD RPL32 ST6GAL1 MT-CO3 THEMIS CCR7 EFHD2 MNDA H2AZ1 YBX1 EEF1A1 CCL5 PPBP ADGRE5 CD40 GYPB CD302 P2RX5 CDKN1B RABIF PECAM1 PPP1CA HOPX TCL1A FXYD2 RPL24 SERPINA1 SLC8A1 MLLT10 C1orf21 PNN ATP5F1C ARID1B EPB41 VAMP2 SEPTIN5 HNRNPA1 APOBEC3G MEF2C CLEC2D SUMO2 YWHAQ PYHIN1 RGCC ATP8A1 TYROBP KRTCAP2 TPR NIBAN3 MCM4 SLBP TRAF3IP3 SKAP1 RPS4X BIRC3 ANXA2 C9orf78 PIP4K2A ANP32E TRIM58 SEM1 ANXA6 KLRC2 CDK17 VPS13B GZMK RPL35A GMFG HBD DUSP2 CD96 RPL36 SPTBN1 HLA-DRB1 ARIH1 RPL8 NSD3 CD82 SYNE1 S100A12 PGRMC1 TMEM123 FERMT3 EEF1B2 FAU NFE2 RNF149 POU2F2 RORA CAPZB ASGR1 CAPN12 DOCK10 LSP1 S1PR5 DHRS7 RPL35 GPR183 ALOX5AP RABGAP1L NDUFB2 COL19A1 JAML TTC38 PIK3R5 CCL4L2 HERPUD1 RPL34 PIM2 PGD TALDO1 SEC61G IER2 MGLL RPL26 EML4 TGFBR3 HMGN1 IRAK3 CD52 SEPTIN7 RPL10 CPNE5 STX7 RPL13A TOMM7 C12orf75 CD247 TPST2 C5AR1 ELL2 SNX29 AP1S2 ARAP2 CLEC10A ATAD2 RPS14 CALHM6 GIMAP4 PSAP RPIA PARVB SLC25A3 PTTG1 EPB42 RPL6 GIMAP7 CYB5R3 LY6E PPP1R16B SNX2 RPL15 ASCC2 STMP1 RABAC1 STAM SELENBP1 C12orf57 OCIAD2 SYNE2 NDFIP1 ACTN1 MAP3K7CL DGKA CMC1 RTRAF MYL12A TPT1 LEPROTL1 KDM5B THEM4 CCL4 IFITM1 BCL2L1 TUBA4A CNPY3 CHCHD2 CSF3R SIRPG KLF12 SPCS2 GPR65 GZMB HLA-C ZBP1 UBA52 LITAF SLC4A1 NAP1L4 RPN1 GABARAP HNRNPA3 CD19 PLEKHG1 CYB561A3 AUTS2 ETS1 SRSF10 TAP1 HM13 CEMIP2 FGL2 RNASEK SLC4A10 ELOVL5 TPD52 TNFRSF1B CFD BCL11A ILK TXNDC5 MCTP2 THBS1 COPE FAM107B PTPN4 CNN2 SLC25A39 RPS3A CDK2AP2 TC2N EZH2 RPL37 CLNS1A LEF1 ATP5MF ISYNA1 LYST SIK3 SRGN TOX MS4A6A TMEM109 CORO1A AP2S1 IL7R LUC7L3 FHL1 SLC25A37 CDC42SE2 ERGIC3 H2AC6 RIOK3 RAB10 CD151 TMED9 IFNGR2 HBA1 BANK1 GNG11 RRM2 TUBB PTPRC DPYD XCL2 CENPF PAXX SLC25A6 DCAF12 ARID5B SH2D1A TKT RPL11 RPL36A FCGRT MCM3 FXYD5 CYBA SH2D1B PLPP5 CLSPN CSTA RPL10A TAGLN2 S100A11 BZW2 ZBTB16 APEX1 TSPO HSP90AB1 RACK1 SUB1 ITGB3 TUBB1 CELF2 HBM PDIA4 MPP1 AIF1 RNF10 PTGDR P2RY8 ABLIM1 CLEC1B SELENOK MIMS2 VAMP8 EIF2AK1 SRP14 CTSA RPL30 PARP1 PILRA LRRFIP1 RPL13 FOXP3 VSIR WARS1 PBXIP1 NME2 UBB CD79A EBF1 RPL38 TTC39C PITHD1 WBP2 COX6A1 NCF2 CRIP1 GNLY RALGPS2 GNAI2 SEL1L3 TUBA1C PLAAT4 KLRG1 GBP5 XRCC5 DNAJB11 INPP4B GCA HELLS PARK7 NAP1L1 COX4I1 BEX3 CNOT6L CD36 MTSS1 SELL MBNL1 HSPA5 PSMA5 JPT1 IMPDH2 PPP2R2B GSPT1 NELL2 PYCARD MT-ATP6 HNRNPA2B1 NCF1 EAF2 SMC4 PLAUR RPL5 AKR1C3 ATP5F1A MKRN1 MBOAT7 NDUFV2 RPS8 CAMK4 TMEM40 MYL6 HCK CENPM FBXO7 PPIB PDZK1IP1 MT-ND4L RPLP1 STAG1 APLP2 RPS27 RHOC TSC22D1 IL2RG GLRX5 HLA-DQA1 YWHAE SIVA1 VOPP1 NREP EEF1D DMTN CSTB ITM2A AFF3 CCND3 CORO1B YBX3 ADGRE2 KLRK1 MAPRE2 SNRPD1 HLA-DOB IL10RA TCF7 P4HB CAPG OST4 ATP5MG MATK ARHGAP15 CALM1 PRF1 DHFR TMEM258 PPM1G BLK MYDGF CD22 ACTG1 CTSB P2RX1 TNRC6B CPVL ATP5F1B TCF4 TMOD1 RPS29 PRDX6 EDF1 MAFB ST13 LCK IL32 CTSH RPL18 SERP1 MYL6B RPL19 RAB31 PNISR LIMD2 CHST11 NCALD SERINC5 RPL31 HLA-DMB HLA-DPA1 CD28 PRKDC ANP32B PSMA7 SPN CLU FKBP8 COX6C BSG SNRPB RPL12 RPL28 ITGAL RPL4 SPARC NACA RAB27B SPIB ST8SIA6 HLA-DQA2 HNRNPD H3C10 RTKN2 TMEM106C SLC11A1 LILRB1 ATP2C1 B2M CXCR3 LILRA5 PDCD4 RPS13 PF4 RPS6 ITGB2 OXNAD1 FLT3LG GNAQ CAT HLA-A ARL15 MS4A1 CD63 SLC7A7 SYTL3 HNRNPR NUCKS1 HCST WDFY4 TAFA2 RPS15A NUDT1 FGFBP2 MYL4 PLSCR3 GMPR RPS28 RPS16 FLT3 TLN1 KLRB1 PA2G4 RSU1 RPLP2 CD3G PRSS57 ARHGEF1 TYMS DNMT1 BID PLA2G12A RPL21 CLEC7A PSMA4 VCAN GYPC ACRBP TNFAIP2 PTCRA HVCN1 LCP1 HBQ1 HMGA1 KDELR1 GP9 TXNDC11 CTLA4 CLIC3 GNPTAB RHOH ARPC5L CX3CR1 ALDH2 TIMP1 PPDPF IRF1 NCAM1 LIMS1 NCOR2 IFI30 LTB RPL39 TRADD RAN ANXA5 SNCA PITPNC1 ARB2A SAMD3 HBB NME4 FCRL1 KDELR2 MCTP1 PSMB3 RPS9 TMPO MZB1 PDIA6 RNF220 GZMH ETV6 RAC1 LY86 CD79B ISCA1 RPS25 RNF11 JAZF1 PRDX2 CD300A PPP2R5C UBE2G1 TPM4 BNIP3L PIK3IP1 LGALS2 BHLHE40 PSMD8 CD3E RAC2 SPCS1 FYN APMAP PLEK SEC61B GUK1 RPL9 CD8B PCNA HMOX1 SERF2 GIMAP5 RPS7 RALY RGS10 RPS23 PDIA3 TPM1 RAP1GAP2 CFL1 ELMO1 IFITM3 NUCLEOLIN PGAM1 UBC HEMGN GZMA RPL36AL PSME1 SOD1 MAML2 ID2 SMIM14 RPN2 RPS5 CXCR6 ARHGAP26 RNH1 TAOK3 TMBIM6 NUSAP1 IFI27 MANF PTMA ESAM STAT4 LYZ SEPTIN1 CHD9 MAL PSMA2 IKZF3 EIF1B CD38 NRGN NKG7 TCP11L2 GP1BB PHOSPHO1 RPL3 BAG1 ANKRD28 HLA-DRB5 RGS18 R3HDM4 TMSB4X ABI3 SNRPG ASAH1 TBX21 TMEM14C HMGN2 MT-ND1 FOXN3 CD74 BLNK IKZF2 CTSW TREML1 CDK6 RCSD1 DNAJC9 ARPC2 COX8A RPS21 HLA-DPB1 TMA7 PKIG FGR SPOCK2 RAD21 ARF5 NFKBIZ SEC11C CD24 RNASET2 MYL12B CD7 NICOL1 ILF2 IGFBP7 NDUFB11 HSH2D SLFN12L SLC38A1 KIF2A ARF4 MT-ND3 ARPC1B ATP6V0C RPL22L1 UVRAG ISG20 FCMR COX5A SEPTIN6 MCUB PRDX4 RUBCNL JCHAIN EWSR1 UBE2J1 FABP5 AGK GNG7 KLRF1 ENO1 CFP TMSB10 ACTB RPL18A OSTC MPIG6B CA2 ARL4C STX11 ITGA2B ADGRG1 RPL7A CMTM5 BTF3 HSP90AA1 EMC3 SEC62 MKI67 COMMD7 S100A10 SH3KBP1 FPR1 RPSA NCR3 ZBTB20 STK17A PRKAR2B H2AZ2 CISD2 MSI2 IL2RB TPI1 PRSS23 SSR2 RPS4Y1 LAG3 GRAP2 JAK1 MACF1 NSD2 OPTN IQGAP2 PEBP1 RPL7 COTL1 AREG NDUFB9 VPREB3 ATP5MC3 DOCK2 OAZ1 DDOST LMAN1 DUSP6 ZEB2 EEF1G LMAN2 EZR ADK GAPDH PPP1R18 FOXP1 SOX4 IFITM2 PLBD1 SMYD3 BCL2 DENND2D SPON2 FKBP11 ZCCHC7 ACAP1 MS4A7 EIF3A SELENOS MAP3K8 ITGB1 DNAJB1 SNRPD2 PDLIM1 CTSS XCL1 FCRL6 RPL17 LRRC25 NT5C3A RPL29 DPM2 MACROH2A1 HNRNPU LDHB S100A4 SEC61A1 CD37 CALM3

Column: elife-96951-supp1.xlsx-supplementary_file_1g-Unnamed_1
Genes (836): GPSM3 NFKBIA RPL15 ZEB1 BTBD2 SMG8 TMEM254 USP18 HLA-DPB1 RPSA GPS1 EOLA2 KLRF1 HLA-DOA TUBA1A KLRD1 CTSD MAP2K6 DYNLT3 GTF2H2C SAMSN1 ZNF805 IPO13 NCOA4 TYW2 IFIT2 YWHAZ EIF4A2 SRSF5 RGS10 HSP90AA1 RTN2 DPEP2 ITGA4 WDR76 SLC25A3 RPLP0 AFF3 BRD2 UBC MT-CO1 BLM HLA-DRA APRT TLE5 VSTM1 TRAFD1 SGK1 NFE2L3 CD200 HLA-DQA1 IRF1 CDKN1A RPL31 LY6E RPL18A TREML1 BSG EGR1 SERPINB1 BAX HSF2 CHMP1B CMC1 OAS3 ATP2B4 HERPUD1 CBLB SAT1 CTSA PSME2 NDUFA8 TUBB4B KIR2DL4 SMYD4 MRTO4 IFITM1 VAMP5 CD52 CCNL1 NME2 CDT1 TUBB2A CD247 DENND11 CRTC2 ZNF419 MMRN1 GZMH ALG11 ZNF335 PDZK1IP1 SRSF3 RPL26 ATP6V0C NFKB1 KLC4 DTL SLC2A3 TSTD2 GIMAP7 HSPA5 HLA-DRB1 RPL23 C5AR1 FZD6 CASK CHST14 LAPTM5 TRA2B LAPTM4B GP1BB SLC25A39 TCL1A ELMO1 CCDC92 SLC33A1 TGFB1 SNCA COX6C UQCC5 HSPA8 ISG20L2 S100A11 GDPD5 CD55 TALDO1 NOSIP HMOX1 LEMD2 SLC2A8 TMEM209 RHOC FASTKD5 RBM15B PUS3 TAGLN2 RPS6 IFNG RPS18 PPP1R15A RPL4 ADGRG1 GSPT2 RIOK3 ZNF107 SIAH2 RPL24 CROT HIRA PSMB10 TNF GNG2 NCKAP5L SLC22A5 RPL13A ARF1 ARMH4 UBL5 CDC42 PARP8 SLC4A1 ZNHIT6 IGFBP7 RPL32 C4orf46 MATK USP25 DDX60 TMSB10 GADD45B PTMA FOSB TMEM33 CDK1 FOXP1 MT2A APOBEC3G GNG5 SNRPD2 YWHAQ S100A6 MEPCE LYST SELENOK PF4 ANXA2 IFI27 LTB SNRNP35 PABPC1 RSRP1 GZMK NACA SAP18 RPS23 ZNF331 ICOS CRIP1 WDR46 CFL1 OSM SUB1 MT-ND2 ATP2B1 CSRNP1 G3BP2 NUP107 SMCR8 EEF1A1 DDX5 PSAP AHNAK BTG2 B2M TUBA4A NPHP3 IFI30 BACC1 ARHGDIB TBCC IL1B SORT1 TMEM138 MTRF1 ZNF621 TENT5C FERMT3 RPS5 PTAR1 EIF3G RGS2 YOD1 MT-ND4 GAPDH RPL28 UMAD1 EEF1B2 RPL21 FGFBP2 HNRNPK KCNH3 HEXIM1 RPL10A ZNF263 KLRC1 PAQR3 RPS27 DNAJB9 ZNF324 CALR FTL STRADB DUS4L MTMR10 FCER1G EIF4A1 NFKBIZ CCL3L1 LGALS3 LIME1 TRMT44 JUN MFNG PHF19 POLR2A S100A12 DUSP4 PPBP HSPA13 POC1B ETV3 CDC20 SKIL YME1L1 TIMP1 RFNG ARF4 CA1 B4GAT1 MKRN1 CPAP DENND4A PLBD1 SOCS3 KCTD3 PINLYP DAZAP2 BNIP3L SLC35D1 MYL4 ARHGDIA PLAAT2 PRDX6 ZFP36L1 GBP5 APOBEC3A SKAP1 ACTG1 RBM43 WDR27 G0S2 BCLAF3 RPL12 EEF1D ITGB1 UBE2C H3-3B RPL5 LST1 MUTYH RPS15 MYADM TK2 ACACA CD79A KLRC2 S100A9 CD3G HBA1 EIF5 AIF1 SATB1 GNLY NSMF GZF1 VPS18 NCR3 RPL37 COA6 ZBTB24 ZFP36 TIMM10B SDHC RPS7 MROH6 DAB1 ORC5 S100A8 CENPW SERPINA1 HERC4 DET1 IFIT3 NFAM1 PNO1 RASSF7 NDUFB9 PLPPR2 DDX42 COX5A CST7 CLU SERTAD1 NKG7 TOE1 ADGRE5 TNFAIP3 FUT7 CD8A YPEL5 LILRB1 HLA-DQA2 BIN2 TMEM184C HBB KLF6 UBXN1 RPS26 TUBD1 GPR183 LRRC58 NFYA CXCL2 GLUL ECI1 AHSP COX7A2 HNRNPA1 ERAP2 JUND IFI16 MITF PLEK SHLD1 MYO5A CHRNE RPL27A LILRB2 TSC22D3 STK17B BEX3 IL32 TMEM176A F13A1 SELL NRAS HBM PPP1R16B XBP1 HNRNPF PCBP1 ATP5PB ZNF227 NR4A1 EEF2 NAP1L3 NUP85 SRP72 ARPC5 NR4A2 IER2 RUFY1 SLC25A13 DUSP18 PRICKLE4 TUBGCP4 DEDD2 CXCR4 CD83 SLC25A37 CCL4L2 DEMA1 PSMA7 CLSTN3 UGGT2 NAMPT MBNL1 RPL19 PRF1 GVQW3 PLAC8 SARAF GNAI2 LIMD2 TBC1D17 ZYX RFC3 LNPEP KIFC1 TEX14 CLK1 DNA2 ACTR1A TNFRSF17 HBA2 THAP1 ASAH1 SLC15A2 PHC1 STX11 MT-CO3 MT-CO2 CDK2 RPS28 SRSF2 CCL3 PDLIM7 SRSF7 MT-ND5 NR4A3 FARSA SLC2A4RG PMAIP1 SPATA2L COX4I1 WDR25 VPS37B ISG20 MIS18A ARFGAP2 RGS1 EIF1 IL7R MPP1 KNOP1 GMPR SEMA7A DAP PFN1 LITAF FTH1 DXO HLA-DPA1 LRIF1 ALAS2 ATP5F1D AREG CCL5 ERP29 SERPINB9 ADIPOR1 BTG1 BST1 TMOD1 GZMM MT1F PIM1 RBM3 TMEM176B SBDS LGALS1 ZBTB39 RPL37A SNRPB CD69 HAAO CNPPD1 HLA-B SYCE1L RPL8 ACTB KLF4 VRK3 PHYHD1 ARL4C ATP5PO IFIT1 ZNF232 ZNF846 LCP1 MIDN CD74 PARVB ST6GALNAC4 CD5 RPL6 IZUMO4 SAMD3 H2AC6 WDR1 HBD RPL23A RIPOR2 BLOC1S1 RNASEK MS4A7 CD8B YBX1 ZNF484 SNRPE RPS20 SRGN GRAMD2B RPL7A HLA-DRB5 SPARC JUNB NUP205 NUDT16L1 PACS1 C9orf78 PARP2 ATF3 RIOX2 GSTK1 LEF1 RPL3 CFAP119 FBXO21 DFFB SERTAD3 ITGA2B GIMAP5 TPM4 CD300A RPL17 LGALS2 B3GNT5 COXFA4 ATF7IP ARHGAP25 ADD3 RPS27A RHOG GPHRA HNRNPU RPS21 RPL22L1 RPL36 HSP90AB1 DNAJB1 SPN PHACTR2 TRIM39 EMP3 RCHY1 ZFP36L2 RANBP2 ATP6AP2 DDIT3 RPL18 DUSP1 MAP1LC3B ITK SLC4A10 DNAJA1 DEPTOR VIM HPS6 USP47 IL18BP DDB2 MT-CYB TNS1 DDIT4 MANBA BBLN MAP3K8 CAP1 RPL36A RPL38 BRAP ZNF155 ZNF268 IST1 RPS3A FCGR3A ABAT CNN2 SLC20A2 CD68 HLA-DQB1 BHLHE40 CXCL8 PIK3R1 SLC25A22 H3-3A CHFR AKIRIN2 RPLP1 AASDH MT-ND3 ZBTB9 ARPC4 CD3D ABCD3 PRKCH LDHA ARPC1B ITGAX IFITM3 LYN NUCB2 PIGS PRKAR1B HADHA PDLIM1 NCF1 TMEM161A CCL4 ID2 C4orf33 DNAJC24 TC2N FANCA TPI1 KCTD18 ATP5F1B IFI6 FBXO7 LIN9 FCMR CD6 IFITM2 THUMPD3 AK5 CYBA IER3 IFI44L ID1 UTS2 COX5B TMSB4X RNF10 WDR83OS IFRD1 KLRG1 MT-ATP6 TYROBP BIRC5 CD7 COTL1 RGCC TUBA1B RPS12 CCZ1 PTPRC ZNF627 PKNOX1 RPS19 ZFAND5 HAUS6 CITED2 RPS3 RPS8 MT-ND4L FBXO3 BCL2A1 ACTR3 RPS25 KLF2 RABGEF1 CYB561 FOS RPLP2 THAP5 ACTR8 CNOT3 C17orf100 RPS16 S100A4 PHACTR1 DAAM1 STK17A PTGDS REC8 CYCS DYNLRB2 RPL35 MEN1 RPL13 LAIR2 DYNLL1 RNF11 RPL10 TXNIP RPS2 THAP3 RPL29 FCER1A OAZ1 ZNF792 SOD2 NDUFB11 KLRK1 BET1L ITGB2 RAC2 CYLD KLRB1 TAGAP GATA3 LMNA TOM1 RPL14 GZMB LYZ CLEC10A CD3E RPS9 NOP14 RPL41 KLF10 HK3 ARL4A SLC51A GLA IFRD2 CDK17 XRN1 NOP53 MYBL2 RETN ZNF552 SOAT1 DUSP2 PTGER4 EIF4A3 NFKBIB PURA ZC3H10 STOM KDM6B DCAF12 LSP1 GIMAP4 CTSC RTN4IP1 IDH2 RAC1 ANXA1 GZMA PGK1 PRR13 CD37 NDUFA11 FECH ETAA1 RPL11 VSIR PRKAB1 NDUFB5 LYSMD3 DARS1 UQCRH CALM3 MAPRE2 SLC26A6 SELENBP1 MCL1 ANXA6 SERAC1 C19orf44 PYHIN1 HOPX MPIG6B MT-ND1 NFE2L1 GABARAPL1 RAP1B GDI1 SLC27A1 NDUFB2 LSM14A HNRNPDL MXD4 CFAP70 NDUFA13 HLA-A RHOB ZFYVE21 UBB PLAUR PSMB8 COMMD8 SEC61B ATP5MC3 NPM1 TRIR CCDC200 KIAA0513 MED19 NXT1 XRCC6 NHERF1
